Paper: PMC12402098
Source: Rummagene, which extracts columns of genes from supplementary tables. Genes are given as human symbols even where the study used another organism, and not in the table's order.

Column: 44318_2025_512_MOESM3_ESM.xls-Dataset_EV1-Gene_Name
Genes (330): HNRNPU, ABCB10, QPCTL, TOP1, PTGES3, RBM39, AK2, USO1, ELAVL1, SLC25A6, NTPCR, DHRS4, NUP133, XPO1, LRRC47, RAC1, GALK1, ACTBL2, MMS19, DNM2, GANAB, TNPO3, TSR1, HNRNPCL4, YTHDF3, NDUFV2, PSMD9, PDCD11, ACTA2, LARS2, AGPS, ATP5F1C, LMNB2, POP1, JUP, LARP4B, NAA15, XPOT, IARS1, GLRX3, TIPRL, TMX1, PPP6C, HEATR1, TEX10, EBNA1BP2, CHCHD3, SLC25A11, YWHAG, FDPS, ATP2A2, ALKBH1, CCDC124, DDB1, BZW2, XPO5, TGM3, CA6, ATP6V1A, AP2A2, DDX50, AKAP8L, MCM4, SRSF7, EMG1, SLC25A13, EXOSC6, GSTO1, CLIC1, YWHAZ, DIS3, LTA4H, RAF1, LDHA, HNRNPR, COPG1, S100A8, HNRNPA2B1, DCD, PUM1, NUP93, FXR2, AGO2, CLIC4, NUP107, CSE1L, DLAT, KLHL22, SEC63, NOP56, IDH3B, PRDX4, ATAD3B, FARSB, MSH2, DARS2, GNAS, CENPB, MTHFD1L, RAB6A, DSG1, YBX3, SLC25A5, PSMD10, DNAJB12, BRIX1, DSP, CPSF2, EXOSC10, SRPK1, UNC45A, H1-4, CTBP2, GMPPB, BCAS2, PYCR3, HSP90AB1, ELAC2, HELLS, PES1, NOC4L, ATP2B1, HK2, EIF4G2, PSMA3, CDK11A, SMARCA5, HSPD1, RBM4, CASP14, MRTO4, IMMT, PTGES2, ANKRD12, HSPA8, RBFOX2, TPI1, TUBB, MAP2K2, MTHFD1, SLC25A10, PSMA6, DHX9, FLG, NEFH, TUBA1C, HACD3, NPEPPS, ATP5PD, RAB2A, HARS2, HSD17B12, CBR1, RBMXL1, LRPPRC, HDHD5, UFL1, MTCH2, SRPRA, DCAF10, PGM3, YWHAQ, DNAJB11, IGF2BP2, TALDO1, AURKA, GSTZ1, GRB2, SUPT16H, TRMT1L, NKRF, TOMM40, PRKDC, SERPINB12, NXF1, H1-3, XAB2, RBM28, SAMHD1, MCAT, NPM1, ECHS1, CLUH, PPM1G, NIFK, MAGT1, XPO7, ETFB, RAB8A, NOM1, AP2A1, TFRC, NOP16, SYMPK, PCBP3, HRNR, RBM14, PSMB5, GTF3C2, SRPRB, LYAR, NCAPH, H2AC11, IRS4, RAB7A, DNAAF5, PARK7, COPB1, EXOSC4, RAB10, TOMM70, NCSTN, KARS1, RRP1B, AIMP2, TNPO1, SMC2, ASPH, TELO2, SRP68, AKAP1, BSG, MCM6, SNRPA1, NSUN2, CDIPT, IPO4, EIF6, TUBG1, POLR1E, HSD17B11, HADH, MCM3, RHOT2, MDH1, CST4, PSMB7, SF1, SLC25A12, AIMP1, SCO2, SLC3A2, ANP32A, RBM15, DPM1, YARS1, LAMP1, HSPA4L, ANXA2, AP1B1, NDUFS3, ETFA, TCEA1, GTF3C4, RANBP2, HSPB1, PSMA7, EEF2, SDHB, ANP32B, DCUN1D5, SDHA, COPB2, FKBP3, POLDIP2, POLD1, DDX54, YWHAH, FLG2, H3C15, RGPD3, SFXN1, UBA2, BLVRA, FUBP1, DDX27, ATP5PB, DDX3X, DNAJA3, TOP2A, SLC25A3, VDAC3, COPS3, SLC25A22, MACROH2A1, ECI1, SSRP1, PHGDH, MCM5, GAPDH, PSME3, SNX2, TMEM38B, HNRNPA1L2, LMNA, PDCD6IP, AARS2, ARHGAP22, RAB35, YY1, ANXA6, CCT3, VCP, AP1G1, ESYT2, H1-2, ACADSB, HSDL2, PSMD8, SFXN4, GEMIN4, MTG2, PTBP1, ACO1, GLUL, VPS26A, PPP1CB, BAG2, EXOSC1, DHX29, RPS27A, IARS2, RHOA, EFHD2, RECQL, PSMA1, DSC1, C8orf33, ESD, CTNND1
